Paper: PMC3022545
Gene lists read by software from the paper's tables and supplementary files (Rummagene). Names were converted to human gene symbols, whatever the organism studied; row order is not kept.

Column: 1755-8794-3-60.nxml--Unnamed_0
Caption: Table **3**  Probes from the 24K panel that had a log2-fold change > |1.0| and a t-test p-value < 0.01ERBB2*GRB7C17ORF37PERLD1ASF1BPAPSS2C13ORF3CDC6MND1C5ORF4DUSP15FAM54APSMD3*KCND3PLEKHB1ITIH4SMARCD3 (BAF60C)*LOC441376PLP1GLT25D2*MAPTCA2 (carbonic anhydrase II)*CCNE1VAX2TXLNB*NUSAP1OSTALPHAIGFN1CEP55DIAPH3*CCDC48CCDC153PMP2MGC20983AURKB*FLJ25770EXO1*HYDINDTL*ATP6V0A4S100A7*ARTNEME1 (MMS4L)*SPAG6*POLQ (DNA polymerase kappa) *ROBO2ZNF695
Genes (38): XRCC2 CTSL BMP4 IGF2 WNT5A ELK3 PBX1 TYMS TOP2A CCNE1 CDKN2D TGFB2 IGFBP6 CDC25C RASA1 RAD54L MPL MYCN TFAP2C BIRC5 RAD52 BLM KLF6 MST1R ERBB2 CCNA2 BCL6 VAV2 FOS EGR1 MAP3K8 HMMR RAB8A TNFSF10 LIG4 GRB7 AREG PTCH1

Column: 1755-8794-3-60.nxml--Symbol
Genes (26): HYDIN ZNF695 MTFR2 MND1 PLEKHB1 PLP1 DRC12 EFCC1 CDC6 CCNE1 ASF1B MAPT ITIH4 ARTN ATP6V0A4 CEP55 PMP2 PAPSS2 ROBO2 NUSAP1 PGAP3 IGFN1 DUSP15 KCND3 VAX2 GRB7
